Paper: PMC4548948
Gene lists read by software from the paper's tables and supplementary files (Rummagene). Names were converted to human gene symbols, whatever the organism studied; row order is not kept.

Column: pone.0136485.s001.docx-0-Panel_1
Caption: with a viability dye, followed by extracellular staining with fluorescent antibody panels shown in **S1 Table**  Listed are the antibody panels used for described flow cytometry, including fluorophors, clones, and manufacturers.(DOCX)  Click here for additional data file
Genes (7): ENTPD1 TIGIT FOXP3 CD4 CTLA4 CD27 SELL
